Source: Rummagene, which extracts columns of genes from supplementary tables. Genes are given as human symbols even where the study used another organism, and not in the table's order.

Genes (15): GSR, CXCL10, IL4, NQO1, IL10, TXNRD1, IL6, GAPDH, IL17A, CCL2, HMOX1, CXCL11, SRXN1, CCL20, CXCL5
Column: main.nxml--Gene_names; mmc2.docx-0-Gene_names

Paper: PMC11750270
